Paper: PMC8046336
Source: Rummagene, which extracts columns of genes from supplementary tables. Genes are given as human symbols even where the study used another organism, and not in the table's order.

Column: NIHMS1610247-supplement-2.xlsx-t6_Soluble_proteinCounts-Gene
Caption: Proteomics and CBF data used to generate Figures 6 and S4 are available in **Table S6**
Genes (966): CPNE2, RARRES1, ACADVL, H1-3, PGM2, SERPINF1, HSP90B1, SLC26A4, KRT14, PDCD6IP, ASAH1, AKR1C1, CFI, PSMA3, ERO1A, GSN, CLTB, JUP, LYPD2, ARCN1, LAMP1, ANXA2, PRSS8, SRI, FUBP1, GPRC5C, ZG16B, QSOX1, FASTKD3, ITLN1, TBCA, LGALS3, ATP5PO, RAC3, HINT1, MVP, PSMA8, STIP1, CTNNA1, IDH2, EPHX1, UTP15, RPL34, SLC25A4, TWF1, RAB11A, YWHAZ, S100P, AGR2, KLK10, TUBA1A, CFB, TIMP1, LCN2, CKMT1A, TUBB, MIF, YWHAB, ECM1, TGOLN2, UFC1, PSMD2, ALCAM, CRYM, RPL3, GLUD1, MUC2, APAF1, KPNB1, GDI1, S100A8, HSPA6, FH, KLK7, HSPD1, HSPA5, CCT4, CST4, LMNA, PTBP1, JPT1, ST6GALNAC1, PRB2, EML2, ANXA4, HSPA8, SLC44A4, LTF, DDB1, ARHGEF11, FTH1, KRT4, ST13, CLIC6, ATP1A3, EEF2K, H1-2, MDH2, PGK1, CSRP1, HMGN2, AKR1C2, QPCT, RPS3A, KRT16, GMPPB, ALPL, PSMA1, SERPINA1, EPPK1, SPTAN1, UBA52, DAD1, CCN6, CXCL8, RPL14, DMXL2, RPS6, OTUB1, ATP1A1, SAA1, ZNF292, CLIC4, THBS1, CMPK1, A2ML1, RAN, H3C1, CAPN1, HMGB3, GSTP1, FANCI, ACP2, SERPINB1, SERPINB7, CAPN5, NANS, FYN, PRDX5, DSP, ACTR2, KRT8, PCBP1, ALDH1A1, KRT86, DBNL, CEACAM5, ANXA7, IGFBP3, ST6GAL1, SOD2, GNAI3, ALDH2, CST1, CERS1, WFDC2, MACROH2A1, BASP1, MAPRE1, TF, PSMD9, MMP25, PYGL, TUBB2A, C3, CAPN2, ADH1C, GNA11, MSN, SCIN, ESD, HNRNPA1L2, SERPINB4, SDHA, RHOC, HFE, H2BC12L, PSAP, AKR1A1, TUBB6, CDC42, H2BC12, YWHAG, FREM1, TPD52, PLTP, DDOST, GNB2, HMBS, PLS1, H2AC20, HEXA, TGFBI, MANF, CCT2, B4GALT1, HLA-A, CCL15, LGALS7, SFN, DPP3, ALDH9A1, PDXK, MMP1, SFPQ, PLEC, CKB, HSPH1, MPST, COMMD7, ATP5F1A, VMO1, TUBB3, LYN, PDE4D, RPS19, HNRNPU, YWHAH, HLA-B, CRB3, EEF1G, CD63, ACTB, ENO2, RAB1A, GLOD4, EEF2, SRSF1, LDHB, WWP2, GLO1, DYNC1H1, HNRNPH3, STXBP2, PPA1, MAP4, VIM, SETSIP, ACACA, PSMA4, CLIC1, ALDOC, TMC5, PGAM2, CYB5A, CERKL, IST1, UGP2, ACTA2, SERPINB3, CFAP53, PSMB8, AQP5, PLS3, MYO1B, PFN1, TXNDC17, FANCD2, ARPC3, DNAJB1, DUOX2, GRN, HIBADH, TPM1, ALDH3B1, ACTG2, GLIPR2, RAB2A, CORO1B, TUBA4A, ACP1, HBA1, TPP1, HSPB1, CTSD, LITAF, RUVBL2, HSPG2, NUDT5, HADH, SLC25A6, NAP1L1, GDI2, TACSTD2, ATP1B1, P4HB, MUC16, STC1, SCGB1A1, SRSF7, KRT10, TAGLN, PGD, PRPH, SLC34A2, STK24, MIER1, SNRPB, BLVRB, HNRNPA2B1, S100A11, GLUL, NME1, H2BC11, RRAS2, RPL27A, F3, TMED9, PI3, GALNT2, NUCB2, SLC44A2, PHB1, AGRN, S100A2, ACTBL2, NPM1, FLNB, NQO1, H1-0, GAA, CLTC, ABO, H2BC9, CAP1, CDH1, HNRNPF, RPL29, CKAP4, VCL, HSPE1, COX7A2, ARPC1B, SPINT1, B2M, ACTG1, KRT1, GNAS, PDLIM1, FKBP1A, MUC5B, CPA4, ALB, NPC2, RPL12, COL1A1, PSCA, HADHA, UBE2L6, ATP5PD, GOT1, GANAB, DEPTOR, TPT1, ARHGAP18, CAPZA1, RAC1, ACO2, RPL23A, VAT1, RRBP1, RPL19, H2BC21, NSFL1C, H2AC12, CAND1, DPYSL3, HNRNPA3, RAP1A, HMGA2, EIF3H, STOML3, MACROH2A2, EEF1D, TXN, MMP13, CAPZA2, ALDH1A2, TNC, DDX39A, FAM3D, SPTBN1, GNAI2, H3-4, ECH1, MED13L, YWHAQ, HNRNPC, CSTB, PEBP1, GNS, RAB35, UGDH, PRSS23, GSTK1, TKT, HSPA4, TST, LDHA, KRT6B, HDGF, SNRPA, NDRG1, RPN1, FLOT1, H2BC18, ALOX15, SCP2, RPS8, PODXL, IDO1, PTMS, PHB2, EVPL, CNDP2, PPEF1, CEL, POSTN, KRT7, RAB7A, CEACAM6, HNRNPA1, CXCL1, H3-5, SDC4, MDK, RPL36, HADHB, APP, PHPT1, ACTR3, TUFM, DAPL1, FABP5, KIAA1958, TFF3, PRB1, CAPS, TMC4, GSR, CTSZ, SYNCRIP, RHOA, LOX, DDX31, ARF1, RPS5, EDF1, SLPI, S100A6, EIF6, GCHFR, TPI1, UBE2L3, UQCRC1, SMCO3, PSME2, CRIP1, RAB27B, SERPINA3, HNRNPAB, ILF2, TES, RDX, MUC13, FAM3C, CCT3, RPS27L, MARCKS, SCRN1, THADA, NUDC, PEPD, PDIA6, VDAC2, SAMHD1, CFL1, GRB2, IMPDH2, RPL18, RPS25, EZR, ECHS1, PFN2, PACRG, COPG2, NUCLEOLIN, GAPDH, RAB1B, RPL13, CLCA1, PPIA, KRT9, KRT23, PAFAH1B1, PPP2R1A, HP1BP3, CD109, RP2, AIFM1, PRDX6, CD9, RAB27A, SON, HNRNPH1, PSMB2, HSPA4L, BPNT1, FUCA1, RAB14, DAG1, PSMB9, ANXA8L1, SCPEP1, RNASET2, MYL6B, LAMP2, VDAC3, ARF3, NHERF2, DDAH2, CHMP2B, HSPA9, GNB1, MUC1, UBB, DYRK1B, NAMPT, FCGBP, TUBB4A, GSS, HID1, CRIP2, SLC6A14, PABPC3, H3C15, GDF15, GPRC5A, HP, NPEPPS, VPS35, KDM8, FSCN1, NAPA, ADH1A, TSPAN1, MYH14, PPL, MYOF, GOT2, TGM2, ATP12A, NAXE, SLK, SH3BGRL3, KRT6C, HNRNPR, PDCD6, RPL23, HEBP2, RPS14, MARCKSL1, TUBA1C, PGLS, ALDH1L1, SORD, H2AC4, SERPINE1, HSP90AA1, CYFIP1, GSTA1, LSR, PARK7, PSMB1, AGR3, SERPINB5, PSMA6, RAB8A, CA2, UBE2D2, MYL6, CTSS, SDC1, KRT2, PSMA2, LYPD3, ALDH1A3, NME2, MYH9, ACTR1B, SEC23A, CALML5, RNPEP, PRDX1, CDH6, FETUB, H1-6, KRT75, H2AZ2, STK25, MAOA, PSMB6, EPS8L2, CAT, CD44, LGALS3BP, ALDH3A1, SRC, CP, SLC25A3, H2AC7, S100A9, CST6, CYB5R3, EPS8, IMPA1, PRKCSH, CILP, S100A14, CAB39, ANXA3, STEAP4, TXNDC5, LAMB3, C4A, MDH1, GGA2, RPL15, PDIA4, COPZ1, SERPINB6, GGCT, RALB, S100A7A, CCT7, NUCKS1, SRP14, FSTL1, ISYNA1, TUBA1B, SERPINB13, RPS27A, EIF3B, KLK11, H2BC3, SBSN, ACTN1, ATIC, FOLR1, CPE, GSTA3, MMP7, CTNNB1, EEF1A1, ASPH, HMGA1, VCP, CAPG, ATP6V1A, UBA1, TPM4, SLC47A1, IGFBP4, KRT15, PSMC2, HNRNPM, MYO1F, ARHGDIA, ANP32A, AHSA1, RAB5C, JPT2, BPIFA1, PCLO, ERP29, LMNB2, PSMB3, HLA-C, TPPP3, MMP9, ABCA4, FTL, TCEAL3, PAM, HNRNPK, OLA1, SPINK5, SLC25A5, GPX1, NABP2, VDAC1, PYGB, AKR1B10, FUT3, OLFM4, IGFBP2, PAFAH1B2, XRCC6, TSG101, TGFB2, SUB1, CD59, CHMP4B, TP53I3, KRT6A, WARS1, PTMA, PSMA5, C4B, EPS8L1, CANT1, FAM131C, RPL7A, SERPINB10, FN1, ABCA13, RNH1, LRG1, GNAQ, TPM3, CD55, KYNU, NHERF1, LYZ, KRT25, PDCD10, SLC15A2, PSME1, EIF2S1, DSTN, AMY1A, HK1, LAMC2, ATP5F1C, NR1I3, PRDX3, PCNT, IL18, GALNT4, GPI, DDX17, PIGR, RPS4X, KLK13, YWHAE, CTSC, NAP1L4, HMGB1, VRK3, ACTA1, RUVBL1, SH3BGRL2, S100A16, ANKLE2, XRCC5, MSMB, NUCB1, PTTG1IP, MUC4, LAP3, HSP90AB1, MYG1, SELENBP1, KRT5, WDR1, SUMO4, FLNA, SMIM22, SERPINB8, MYL12A, ME1, SH3BGRL, CDC37, TBK1, TCN1, CAST, MYL12B, SERBP1, NIBAN2, CS, GFPT1, IGFBP7, MT-CO2, SYTL1, GNAL, TALDO1, TUBB4B, ITLN2, LXN, GSTO1, SUSD2, HNRNPD, TUBA3E, FBP1, GNG12, B4GALT5, SERPINB2, ACTN4, SECTM1, ANPEP, PDIA3, CALU, CEP126, RPL10A, EFNA1, EFEMP1, HBB, AP2B1, H2BC17, H4C1, PKM, COL1A2, RPS2, GDA, CAPZB, TIFA, PRDX2, RACK1, TIMP2, CANX, DNAJB14, PTPRZ1, FST, UBE2V1, PYCARD, PROM1, MLEC, PRSS22, PSMB4, PGM1, ATP5F1B, PAX6, SDCBP, RNASE1, FASN, RPS28, PLIN3, RAP1B, HECTD1, ASS1, UBE2N, ARF4, PPIC, CLSTN1, CBR1, AMY2A, H2BC15, PSMA7, SQOR, ACTR3B, CTSB, RPSA, C1orf116, CAPNS1, TAGLN2, KRT79, TXNRD1, KRT19, ENO3, AHNAK, DNASE2, ANXA8, ST3GAL4, RAB10, SRSF3, CXCL6, AK3, STOM, PPIB, EIF5A, HEXB, PGAM1, CFD, SUCLG2, SOD1, GOLM1, CST3, ACTC1, KRT18, ANXA11, CTSH, G6PD, H3-3A, EIF4A2, GLG1, EHD4, RPL4, DECR1, LTA4H, MUC5AC, TMOD3, HLA-DRB1, SSBP1, ALDOA, H1-5, MMP2, ATP5IF1, AK1, SUMO2, EWSR1, GGH, AK2, IDH1, ANXA5, AHCY, KRT17, MMP10, TINAGL1, CFH, DLD, ANXA1, SAFB, CLU, PTHLH, ENO1, SERPING1, MRPL57, YBX1, ODR4, KRT13, ICAM1, LASP1, MSLN, EHD1, LAMA3, DYNC1I2, EIF4B, CCT8, PACSIN2, IQGAP1, UAP1, SCGB3A1, BAIAP2, CALR, HSPA1L, HSPA1A, ARPC4, SDF4, S100A4, KRT73, RPL6, BPIFB1, APEX1, PPA2, SULT1A1, DDAH1, PPP2CB, TYMP, ATP6V1G1, LY6D, CCT5, CYCS, BSG, DSC3, CIB1, STMN1, RPL22, PCNX4, PLAU, B4GALT4, EIF4A1, TCP1, ADH7, TLN1, LGALS1, CD47

Column: NIHMS1610247-supplement-2.xlsx-t7_Mucus_proteinCounts-Gene
Caption: Proteomics and CBF data used to generate Figures 6 and S4 are available in **Table S6**
Genes (1347): CNPY2, LAMP2, INF2, HLA-DRA, HP1BP3, CCT4, CDC42, HNRNPC, NCKAP1, LGALS4, PDCD10, SMC1A, STXBP2, PPP4C, HSP90B1, PFKL, GPR171, KRT4, PTGR1, DYNLL2, NDUFV3, MDH1, PACRG, CNN2, RPN2, ADH5, PKM, LONP1, RPL26L1, AQP5, PCBP1, HSPE1, CAPRIN1, B2M, TTBK1, AHNAK2, SAR1A, MUC13, IMPA1, S100P, DBNL, ACTR1A, PKP3, PGK1, HDGF, SSR4, LGALS3BP, PSMC6, DNAJA1, CPNE1, MSLN, C1QBP, NDUFV1, ECM1, CCT2, SERPINA1, PSMB9, LGALS1, LETM1, RPLP2, TOMM22, CYB5B, P4HA2, SACK1H, ARCN1, MGST2, PURA, RPL15, CDC50B, SCP2, CRIP1, SLC26A4, FASN, UBE2L3, SUSD2, BZW1, CANT1, EPHX1, CDC37, GSR, CPD, HSPA1A, SYTL1, SPTAN1, BCAP31, HNRNPUL2, PDIA4, H1-2, IDH1, SEC23A, HK2, ACOT13, ERGIC1, KRT1, TXN, TMC5, PIR, KHDRBS1, PSMA8, AK3, STK24, SKP1, GPM6B, SDCBP2, SLURP2, FXYD3, FN1, SLC75A1, TXNDC12, KRT73, AIMP1, B3GNT6, TIMP1, CTSD, SERPINA3, PRXL2A, GNG12, RPS16, MGST1, KRT6A, PPIA, TUBB4B, ETFDH, PSCA, GALNT4, TUBB8, DYNC1H1, CCT6A, VAT1L, HNRNPDL, CP, RAP1B, COPE, ERP44, TMEM205, CCT6B, TPM4, ARPC2, MVP, OR1M1, CSRP1, GPRC5A, KLK11, CLTB, ERP29, SECTM1, HTR3B, ITGB1, GNB1, TMEM109, LYPD2, AK1, SNRPF, GNB2, PFKP, CALR, SEC13, ABCD3, ACADVL, KTN1, HMGCL, PDLIM5, FH, ASPH, TGFBI, GMDS, NDUFS3, HNRNPM, PDHA1, RPS12, KIF5B, TMED5, RPS15A, GLIPR2, PCM1, ZFHX3, FBL, MYL6, PGM1, EPS8L1, CD74, EIF3A, VARS1, HINT3, CDKL3, MESD, BID, TBCA, PCBP2, HIBCH, RAB6A, RPL17, URI1, COPB1, DNAJA4, MTPN, MUC2, SLC9B2, KRT15, HLA-C, NDUFS8, ANXA8, BDH2, PRDX5, PSMD7, DCTN1, CRYM, NOP56, ST13, GATD3, TENT5D, CCT7, COPB2, SDHB, TJP2, ALDH3A1, CTNND1, YWHAG, KRT5, MYO6, HSDL2, P4HB, AHSA1, UFC1, CRABP2, DUOX1, XRCC5, MTX1, SMDT1, STT3B, ATP2A2, PSMD1, H1-0, SLX4IP, RUVBL1, ALDOA, TXNDC5, SLC25A20, LDHB, RPS25, NACA, PSMD11, RPL7, ME2, OTUB1, CD59, CYB5R3, PSMA6, TUBB4A, SLC31A1, KPNB1, KLHL32, RPL11, PPIB, GSTM1, SERPINF1, ALPL, CPT2, RPS5, LAMB3, IFT74, AGRN, TCP1, RAB14, SLC25A13, PSMD3, WDR1, GMPPB, STIP1, CTNNB1, KRT10, PROM1, DYNLT1, CCT8, AARS1, NOS2, SEC22B, COMT, ATP6V1H, RPL28, SERPINB1, PSMB6, ALDH3A2, CORO1B, RPS2, IQGAP1, UQCRQ, ARPC5, UAP1, PPP1CA, ENO1, USP5, CDH6, XRCC6, CLIC6, ADH7, RPLP0, WARS1, LZTFL1, SCIN, HNRNPF, DSP, GNAI2, PEBP1, APEX1, HMGB1, CTTN, TST, FARSB, FUT3, DHX9, BPNT1, ILF3, RYR1, RPL23, ACAA2, MUC5B, KRT7, SULT1A1, EEF1A1, HLA-DPB1, THRAP3, NSDHL, RPL8, ETFB, STOM, ATP1A1, EPCAM, BANF1, MCCC1, ASL, EWSR1, ACSL3, S100A11, IDH3A, RPL9, SNX1, TCN1, NPM1, HNRNPK, DHRS7, FBP1, HYOU1, CALU, PSMB4, ATP6V1F, FAM3D, TPPP3, SUB1, KLK10, ZCCHC8, PTGES3, ATP6AP2, CAPNS1, ITGB6, TUBB, UQCRC2, ERH, EMD, SAMHD1, LMO7, ACTBL2, SYNGR2, CA2, FTH1, HNRNPU, RAB11A, ATIC, NUDC, ACADS, RAB7A, ENDOU, ATP6V1B1, DNAJB1, DYNC1I2, NDUFA2, QSOX1, NAGK, SLC25A1, ACOX3, TMOD3, TPI1, PCYOX1, SPTBN1, RPS3A, PEF1, NDUFS2, ARL8B, SEC31A, DDX1, PYCARD, RAC1, SCPEP1, PLA2G4A, PDHX, YWHAE, EIF5A, TUBA4A, CDH1, KRT18, COPZ1, TOP1, ANKRD18B, PTMA, RAB2A, BCKDHA, PABPC4, DLAT, H2BC3, SFXN1, ALDH1A1, S100A14, CD9, ITLN1, VCP, SUCLG2, PDXK, CORO1C, PRSS33, UGGT1, CLTA, HNRNPA1L2, CTSB, SET, VMO1, PYCR1, TGM2, APMAP, TF, GPI, DECR1, HNRNPR, LAMC2, RAB3D, GLUD2, GSTK1, AP2A1, ATP5F1D, SUCLA2, PSMC1, SNRPA, APOO, PEX11B, DBT, TIMM9, KRT17, MANBA, TXNDC17, NUCLEOLIN, CTSZ, NUMA1, IL18, PGD, RPL18A, MACF1, GPD1L, MLEC, CD47, FLNB, DARS2, RPS15, MYH9, LMAN1, ACTB, KRT14, S100A8, RTRAF, RPSA, ANXA6, HSD17B12, ACAD9, PCMT1, KIF14, NAPRT, FKBP2, PSMA2, TAGLN2, PTBP1, SPCS1, DDX17, ACOT9, CAPN1, DEGS2, HM13, RPL7A, PNKD, NR4A2, TOMM20, SSR1, RNPEP, PPP1R7, RPS8, PSMA4, PSMD13, ATP5MK, RPS9, YWHAH, HSP90AB1, CISD1, CTNNA1, MIA3, MCCC2, SDR16C5, PRB2, POLR2M, UQCRFS1, TXNRD1, TPD52, SDC1, TMEM231, SFN, SERPINB4, RBBP4, FSTL1, MAGED2, KRT13, RCC1, MUC1, FSIP2, ERO1A, GSS, S100A10, CTSA, FCGBP, GSTA1, EPRS1, MYH10, ABRACL, PSMA5, MACROH2A1, CKMT1A, PPCS, PITRM1, GSTA2, RPS20, NDUFA13, GET3, ME1, HEXA, EEF1G, STOML2, SDF4, RPS4X, RUVBL2, SSR3, RPRD1B, PHB1, ISOC2, TES, VPS26A, CD82, SUCLG1, ARL8A, SEC23B, MYO1C, TM9SF3, F3, ATP5F1C, PPP2R2A, BCAT2, MYCBP, IL1RN, ARF4, TRIM56, SCCPDH, ALDH4A1, GLUD1, REEP5, EEF1B2, PGAM1, CKB, SRSF1, HINT2, TMED2, NEDD8, PRPF8, ECHS1, MMP9, ACOX1, GOT2, RPS19, FKBP1A, CANX, EIF4A1, NHERF1, HEXB, COXFA4, OGDH, RPS27L, FAM81B, ST6GAL1, MMP1, ST6GALNAC1, PCLO, ARF6, BROX, DDX3X, AP1B1, DNAJC3, CLTC, LGALS3, GM2A, CCDC6, NNT, LAMA3, NANS, NDUFB10, DDX39B, ABHD11, MARCKSL1, RPS13, GFPT1, AHNAK, PPA2, RPL19, HSPH1, ATP6V1E1, ST3GAL4, PLXNA1, PFN1, EIF3F, VPS28, CFH, TSPAN1, KRT23, LGALS7, CNDP2, COX7C, EIF2S1, IGFBP2, ANXA7, CAPZA2, SDCBP, NAMPT, MMP10, CYB5A, GPRC5C, SPRR3, CYFIP1, OVCH1, ACO2, LRPPRC, PLIN3, SLC6A14, NDUFS4, ASAH1, TPM3, LYZ, IARS2, ATP5MG, TMT1A, SLK, CDK5RAP3, PRMT1, NARS1, NSF, RPL35A, H6PD, CRAT, VDAC3, ANXA2, PSMB8, CAND1, RPL22, NDUFV2, LMAN2, CCT5, GDI2, RARS1, ATP5ME, PYGB, HADHB, HSD17B10, HNRNPH1, MAOA, CST1, RAB27B, DARS1, IMMT, HLCS, ETHE1, ATP12A, ASS1, RPL10L, HSPB1, MYL12A, ARPC3, MMP13, SLC27A2, SPCS2, C3, EVPL, GSTP1, EZR, COPA, G6PD, KRT6B, ATP5MF, CES1, ACAT1, FETUB, SLC25A3, NUCB2, MMAB, CMPK1, OTOL1, HLA-DRB1, PRODH, PSME1, P4HA1, RPL13, HADH, AIFM1, NDUFAB1, EEF1E1, PSMC2, NR1I3, NDRG1, ECI1, PLEC, AK2, RPL3, CLIC1, HMGA1, CAPZB, KRT2, PPL, UBA1, TPT1, S100A2, POR, SERPINB3, VDAC1, MARCKS, SNRPD3, ARPC1B, AP1G1, ALDH9A1, YBX1, DDX6, EIF4H, GNAI3, LMNB1, RAB11B, EFTUD2, MYO1D, SERPINB10, GNAS, RAB5C, LYPLA1, GDI1, TARS1, SRSF3, GNAI1, GOLPH3L, NOMO1, SYNCRIP, CKAP4, ANP32A, DAD1, SERPINB13, TMEM182, ANKRD17, HNRNPH2, CASP3, RPL4, SPCS3, DES, BRIP1, NUCKS1, RPL6, ERAP1, AGR3, RARRES1, LASP1, COX6C, DPM3, COASY, TMED9, RBMX, NDUFS7, TNC, OLA1, RAB10, NDUFS6, SLC1A5, GGH, SELENOF, NONO, SWAP70, VCL, AFG3L2, BAIAP2, COX7A2, SLC25A5, SLC25A4, CTBP1, NIPSNAP2, TKT, FNDC3B, CCN1, PRKCG, KRT8, LTF, U2AF2, H2AC4, SLC35F6, HK1, SELENBP1, PGRMC1, SETSIP, ITPR3, MAL2, IVD, MSMB, TINF2, MUC16, ARHGDIB, TRIM16, XPO1, SCARB2, GNG7, AP1M2, DNAJA2, VPS35, AGR2, BASP1, RBM8A, IGFBP7, CAT, VAT1, ARPC4, MYOF, VIM, ITLN2, NHERF2, SCFD1, EPB41L1, CAPN2, HCK, PLIN2, PDCD6, TRIM28, PRKAR2A, SRP14, DDX39A, PHGDH, RPS21, NUCB1, ANXA3, RDX, GALE, SCAMP2, TSPAN3, ERLIN1, BCL9L, UBB, CEACAM5, U2AF1, EFHD1, LAP3, ACTC1, MYH14, LHPP, PDIA6, HSBP1, YARS1, PIGR, TMX1, FOLR1, COX4I1, RPL27A, SLC44A4, MBOAT7, TPD52L2, NIBAN2, KIF4A, ARHGAP18, GLB1, UFM1, CST3, PGRMC2, EEF1AKMT1, RPL12, FLII, RPN1, AKR1C1, CAPG, HARS1, NCOA2, APRT, CBR1, PAFAH1B1, VILL, BSN, ATP5PB, NME1, TMED4, PRSS8, NDUFB6, SNU13, SLPI, SRP72, SURF4, SH3BGRL3, ARPC5L, IGFBP3, PRDX6, PABPC1, EHD4, PLS3, TRIM31, BOLA2, AKR1A1, S100A9, ACTA2, MT-CO2, H2AC1, CD63, UGP2, TPM1, CLPP, C1orf116, ATP6V1B2, SRSF7, FABP5, NDUFB9, DYNC1LI2, INTS1, SAA2, ADK, LDB2, TMED10, EIF3CL, TYMP, MAT2A, ACTN1, APOL2, MACROH2A2, PON2, SDHA, MATR3, MYO1B, CETN2, WASF2, ACTR3, RALA, LRG1, PDXDC1, BSG, VAPA, HIBADH, PREP, NOS3, SLC25A6, EPPK1, ACTR1B, NAP1L1, SUMO2, SLC44A2, GPX4, YWHAQ, UQCRB, RAN, ARF5, PPP2CA, EPS8, HSD17B4, CLIC3, RPL24, HSP90AA1, SOD2, DDRGK1, PRRC2A, PRDX2, ARL6IP5, NDUFS1, PSMC3, HSPA4, SNX6, GNE, CROCC2, HINT1, ANXA11, ATP5F1B, CCT3, EPS8L2, RCN2, PSMB2, GPX1, FER1L6, SERPINB6, SERPINB2, RPL21, EEF2, PRDX1, HNRNPA1, DHCR7, LRRC59, RPS11, SORD, ACTR2, SCRN1, RACK1, DLG1, PCCA, ABI1, DLST, DUOX2, AKR1C3, LMNB2, RPS24, FANCM, SEC61B, DPM1, ZNF146, CLSTN1, GLRX, BCAS1, GAPDH, ALDH6A1, ALDH18A1, GLO1, CLINT1, MCM3AP, BPIFB1, EPS8L3, ATP5PD, TSPAN8, IGF2BP2, PRKDC, SRI, SOD1, CYCS, PPP2R1A, PML, VASP, LTA4H, MSN, LCN2, NAP1L4, EIF3I, SCGB1A1, FARP1, DNM2, TCIRG1, HDLBP, PEA15, TPM2, SLC25A24, KRT19, ATP6V0D1, ABHD10, HNRNPH3, KRT6C, ACBD3, ARHGAP1, DNAJB11, MTDH, RPL5, HLA-A, FUS, ATP6V1G1, NIPSNAP1, RAP1A, RCN1, YWHAB, GFUS, RPL27, SPATA18, AHCY, TUBA1A, ALB, TRIM25, CTSC, SPTLC1, FDXR, SYPL1, NDUFB3, AP2B1, NDUFA5, ATAD3B, TUBA1B, BPIFA1, NDUFB11, USO1, AFDN, GANAB, YWHAZ, MUC4, RNPS1, CAST, DDX60, HFE, HNRNPD, MDH2, PTMS, SND1, ATP5IF1, PDHB, RPL10, DYNLL1, CTSS, HSPG2, ACTR3B, RRBP1, ETFA, MIF, PSMD6, PDLIM1, SSB, LMNA, RHOA, TRAP1, SERPINB5, ANXA5, RRAS, UACA, SERPINE1, HSPA4L, TTLL12, ANPEP, DHRS9, GSN, GOLM1, ACADM, PPID, PHB2, MOGS, RAB1B, FAU, H3-4, CALM1, ACLY, PDCD6IP, JUP, HLA-B, GPD2, SLC25A12, ARF1, AGPS, STT3A, PRDX3, RPS18, HNRNPA2B1, PSMD2, HSPA8, S100A4, HSPA5, ITGAV, UQCRHL, STARD10, AASDHPPT, COX5A, CPT1A, CRACR2B, POSTN, PSMA7, RAB1A, CST6, ME3, ANXA4, FAM3C, PARK7, DLD, RPL34, LY6D, ALDH1A2, COX5B, PRRC1, HEBP2, HTATIP2, ZMYND10, PRKCSH, ATP6V1A, TACSTD2, TALDO1, MUC5AC, COL1A1, SRSF10, HNRNPL, UBE2N, KRT9, HSPA9, RPS6, SQOR, CIB1, TM9SF4, ATP1B1, H1-5, PCK2, PRDX4, IDH2, RPS10, NDUFA10, NQO1, ECH1, TXNL1, PAFAH1B2, CLU, SMIM22, CYB5R1, GNA11, MFGE8, RPS7, LAMP1, TFAM, ALCAM, LYN, DYNLRB1, ATP5F1A, PSMB1, RPL18, HNRNPUL1, DDOST, EIF3B, PDIA5, CSTB, UQCRC1, DSTN, CES2, SMCHD1, CDK1, SRSF4, RPS14, EIF3L, ARHGDIA, S100A6, SLC39A7, THBS1, CARS1, CLCA1, HPGD, EEF1D, EEA1, PDIA3, SFPQ, ANXA1, H4C1, SLC34A2, CLIC4, MCU, BLVRB, EIF4A3, TSG101, FYN, SRSF2, H3-5, DBI, PLS1, C10orf71, UQCR11, CAMK2D, RTN4, CHCHD3, ERMP1, FLNA, FDPS, PSMC5, SAA1, NUDT5, VDAC2, ATP5PO, HNRNPA3, VPS29, SSBP1, CAPN5, PPA1, SHMT2, TGOLN2, NAPA, FAM162A, ATP5PF, H3C1, CAPZA1, SYNE2, DDTL, CGN, CD44, GALNT5, S100A13, ALDH3B1, NPEPPS, CFB, RPL23A, LDHA, ACADSB, SNRNP200, GSPT1, TMC4, DNM1L, CYC1, CS, PPM1B, OSTF1, RNH1, PSMA3, LSS, CFL1, ADH1C, ANP32E, HSPD1, ZFPM2, NME2, RPS3, RTCB, NCSTN, DPP4, UBA6, TUFM, RPLP1, DDX5, PSME2, RPS27, LITAF, PGM2, GMPPA, CTSH, ALDH1A3, S100A16, HADHA, TMED7, TXN2, RPS28, UCHL3, TUBB2A, ADAM9, ERGIC3, CAP1, ALOX15, H2AZ2, SLC12A2, REXO2, UGDH, ICAM1, OAT, CHP1, CAPS, KRT16, RANBP1, TPP2, MANF, ACTN4, DNAJC10, TM9SF2, CSTA, ALDH2
